Paper: PMC5021782
Gene lists read by software from the paper's tables and supplementary files (Rummagene). Names were converted to human gene symbols, whatever the organism studied; row order is not kept.

Column: main.nxml--Gene
Caption: IFN signature genes are in bold. Primers for RT-PCR and qRT-PCR are given in **Table 3**  Primer sequencesIFIT1HPRT1GAPDHCMYCARID3AACTINIFNAOAS1OAS2OAS3ISG15PLSCR1HERC5IFI44IFIT3LY6EMX1USP18IFI44LIFI6SIGLEC1IFI27EPSTI1IRF3IRF5IRF7TLR7TLR9MYD88IFNAR1STAT1IFNA2IFNB1
Genes (30): ARID3A, EPSTI1, GAPDH, HERC5, HPRT1, IFI27, IFI44, IFI44L, IFI6, IFIT1, IFIT3, IFNA2, IFNAR1, IFNB1, IRF3, IRF5, IRF7, ISG15, LY6E, MX1, MYD88, OAS1, OAS2, OAS3, PLSCR1, SIGLEC1, STAT1, TLR7, TLR9, USP18
